Paper: PMC12831476
Gene lists read by software from the paper's tables and supplementary files (Rummagene). Names were converted to human gene symbols, whatever the organism studied; row order is not kept.

Column: NIHMS2132773-supplement-1.pdf-22-Gene
Genes (15): CXCR4, DLX2, DLX5, EMX2, ERBB4, FOXG1, GAD1, LHX6, MAFB, NKX2-1, PAX6, RPL27, SIX3, SOX6, TBP
